Paper: PMC9530704
Gene lists read by software from the paper's tables and supplementary files (Rummagene). Names were converted to human gene symbols, whatever the organism studied; row order is not kept.

Column: DataSheet_1.xlsx-Sheet1-m6A_m5C_m1A-related_Gene
Caption: of TCGA or CGGA. Finally, there are 41 genes associated with m6A/m5C/m1A were collected (**Supplement Material 1**)  Click here for additional data file
Genes (40): ALKBH1 ALKBH3 ALKBH5 ALYREF CBLL1 DNMT1 DNMT3A DNMT3B ELAVL1 FMR1 FTO HNRNPA2B1 HNRNPC IGF2BP1 IGF2BP2 IGF2BP3 LRPPRC METTL14 METTL3 NSUN2 NSUN3 NSUN4 NSUN5 NSUN6 NSUN7 RBM15 RBM15B RRP8 TET2 TRDMT1 TRMT6 VIRMA WTAP YBX1 YTHDC1 YTHDC2 YTHDF1 YTHDF2 YTHDF3 ZC3H13

Column: DataSheet_2.xlsx-Sheet1-Metagene
Caption: different clusters were analyzed. The immune function gene set was downloaded from the marker (**Supplement Material 2**)  Click here for additional data file
Genes (767): ABAT ABCA1 ABCB1 ABCD1 ABHD3 ABTB1 ACADM ACAP1 ACP5 ACTG1 ACTN4 ACTR3 ADA2 ADAM12 ADAM28 ADAM8 ADAMTS12 ADAMTS3 ADCY9 ADGRE1 ADGRE3 ADRM1 AHCYL1 AHCYL2 AHNAK AHSA1 AICDA AIF1 AIM2 AKNA AKR7A3 AKT3 ALCAM ALDH1A2 ALDH3A2 ALDH9A1 ALOX15 AMPD2 AMT ANK1 ANKRD22 ANXA5 APOBEC3A APOL3 AQP3 AQP9 ARHGAP10 ARHGAP15 ARHGAP25 ARL1 ASB2 ASGR1 ASGR2 ATIC ATM ATP10D ATP5F1A ATP5F1B ATP5MG ATP6V1A ATP6V1B2 AXL B3GALNT1 B3GALT2 B3GAT1 BACH2 BASP1 BBS12 BCL11B BCL2 BCL2L1 BCL6 BIRC3 BIRC5 BLK BMI1 BRIP1 BST1 BST2 BTN2A2 BTN3A2 BTNL8 BZW2 C1GALT1C1 C1QB C1QC C1orf162 C1orf54 C2CD4A C2CD4B C3AR1 C5AR2 C5orf15 CA2 CALD1 CAMTA1 CAPG CAPZA1 CARD8 CASP3 CASP5 CASQ1 CAVIN2 CBX6 CCDC88A CCL1 CCL13 CCL14 CCL18 CCL20 CCL21 CCL23 CCL26 CCL3L1 CCL3L3 CCL4 CCL5 CCNA1 CCNA2 CCNB1 CCR2 CCR5 CCR7 CCR9 CCT6B CD101 CD109 CD14 CD151 CD160 CD180 CD19 CD1D CD2 CD200 CD207 CD209 CD22 CD27 CD300E CD300LB CD300LF CD302 CD33 CD36 CD37 CD38 CD3D CD3E CD3G CD4 CD40 CD47 CD48 CD52 CD53 CD55 CD59 CD6 CD63 CD68 CD69 CD7 CD70 CD72 CD79B CD83 CD84 CD86 CD8A CD96 CDA CDC25C CDC5L CDC7 CDH2 CDH3 CDHR1 CDK5 CDK5R1 CDKN3 CEACAM3 CEACAM8 CEBPA CENPF CETN3 CFHR3 CFL1 CFLAR CFP CHRM3 CHST12 CHST15 CLCN5 CLEC10A CLEC17A CLEC1A CLEC4A CLEC4C CLEC5A CLEC7A CLEC9A CLIC2 CLIC3 CLTB CMA1 CMKLR1 CNPY3 CNPY4 CNR1 CNR2 COL23A1 COL4A1 COL4A4 COL5A3 COX7A2L CPA3 CPM CR2 CREB1 CREB3L4 CREB5 CRTAM CRTC2 CRTC3 CRYBB1 CSE1L CSF1 CSF1R CSF2 CSF2RA CSF3R CSNK2A2 CSRP2 CSTA CSTB CTBS CTPS1 CTSD CTSG CTSS CTSZ CXCL1 CXCR1 CXCR2 CXCR4 CXCR6 CYBB CYLD CYP27A1 CYP27B1 CYRIA CYTH1 DAB1 DAB2 DACH1 DAPK1 DAPK2 DAPP1 DARS1 DAXX DAZAP2 DBNL DCAF12 DDX17 DDX55 DEPDC5 DGKH DHFR DLC1 DLEU7 DLL4 DNAJC12 DOC2B DOCK9 DPP4 DPYD DRC2 DUSP14 DUSP2 DUSP6 DYNLL1 DYRK2 EGR3 EIF1 EIF3M EIF4A1 ELMO2 ELMOD3 EMP1 EMP3 ENC1 ENG ENPP1 ENTPD5 ERBB3 ESCO2 ETS1 EVI5 EXO1 EXOC6 EXOSC9 EZH2 F11R F12 F13A1 FABP1 FABP5 FADD FASLG FBXO30 FCAR FCER1A FCER1G FCGR1A FCGR2A FCGR2B FCGR2C FCGR3A FCGR3B FCN1 FCRL1 FCRL2 FCRL3 FCRL4 FCRL5 FCRL6 FCRLA FERMT3 FES FFAR2 FGF18 FGF2 FGF7 FKBP4 FLT3LG FN1 FOSB FOSL1 FOXP3 FPR1 FPR2 FRAT2 FRMD4A FST FSTL1 FTL FUCA1 FURIN FUT4 FUT5 FYN FZD2 FZR1 GAB3 GABARAP GASK1B GATA2 GATA3 GATM GBP3 GDE1 GEMIN6 GFPT2 GIPR GLIPR1 GLS2 GLUD1 GM2A GMPR GNAI1 GNG7 GNLY GPR137B GPR18 GPR183 GPR25 GPR27 GPR65 GPRC5C GPSM3 GPT2 GPX1 GRB2 GREM2 GRIN1 GSS GSTA4 GUSB GZMA GZMH GZMK GZMM HAL HAPLN3 HAVCR1 HDAC9 HDC HDGFL2 HELLS HEY1 HIGD1A HIVEP2 HK3 HLA-DMB HLA-DOB HLA-DPA1 HLA-DPB1 HLA-DQA1 HLA-DQA2 HLA-E HNMT HOXA1 HRH1 HS2ST1 HS3ST1 HSD11B1 HSPA4 HSPA6 HSPB6 HTR2B HUNK HVCN1 IARS1 ICAM2 ICAM3 IDH3A IFI16 IFITM2 IFT80 IGF1 IGF2 IGFBP5 IGSF6 IKZF1 IL10RB IL12A IL17A IL17C IL17F IL17RA IL17RC IL17RE IL18BP IL1RN IL21R IL23A IL26 IL2RB IL32 IL34 IL3RA IL4R IL5RA ILDR1 INKA2 INPP5F IRAG2 IRF1 ISM2 ITGA2B ITGA4 ITGA9 ITGAL ITGAM ITGB1 ITGB2 ITGB4 ITIH2 ITK IVNS1ABP KANK2 KDM4C KIF11 KIR2DL1 KIR2DL2 KIR2DL3 KIR2DS1 KIR2DS2 KIR2DS4 KIR2DS5 KIR3DL1 KIR3DL2 KIRREL3 KLF5 KLHL21 KLHL7 KLRC1 KLRF1 KLRG1 KNTC1 KRT23 KRT80 KRT86 L1CAM LAIR2 LAMC1 LAMP2 LAMP3 LCK LCORL LDB3 LGALS1 LGMN LILRA5 LILRB5 LIME1 LIPA LMNB1 LONRF3 LRP1 LRRC32 LRRC42 LSP1 LST1 LTC4S LTK MAGED1 MAK MAN1B1 MAPK7 MARCKSL1 MARCO MBP MC5R MDH1 METRNL METTL21A MFAP3L MGAM MICA MICAL3 MICB MINPP1 MLST8 MMD MMP12 MMP15 MMP25 MNDA MOCOS MPL MPZL1 MRC1 MS4A1 MS4A2 MS4A6A MSRB1 MYC MYL6B NAA16 NCAM1 NCF1 NCOA4 NCR1 NCR2 NDUFB9 NEFL NFATC2IP NFKBIA NIBAN3 NKG7 NME8 NOL11 NOS2 NOTCH3 NPL NR4A3 NRP1 NRP2 NTRK1 NUCB2 NUF2 OFD1 OGT OSBPL1A P2RX5 P2RY10 P2RY14 PARVG PDCD1 PDCD1LG2 PDCD6 PDE4B PDE6C PDGFRL PDIA4 PDPN PELO PGGHG PHLDA1 PHRF1 PIK3IP1 PILRA PKD2L2 PKM PLA2G4A PLAU PLEK PNOC PNPLA6 PORCN PQBP1 PRC1 PRDX1 PROK2 PRSS23 PSAP PSAT1 PSMC4 PTGDR2 PTGER2 PTGES2 PTGIR PTGS1 PTGS2 PTRH2 RAB1A RAB27B RAB38 RAE1 RAET1E RALB RARA RBMS3 RCSD1 RDX REPS1 RETNLB RETREG1 RGS1 RGS16 RHOA RNASE2 RNASE3 RNF125 RNF128 RNF141 RPL37A RPS24 RPS7 RPS9 RRAGD RRP12 RTKN2 RUBCN RUNX2 RYR1 S100A12 S100A4 S100A8 S100A9 SAMSN1 SAV1 SCG2 SDCBP SEC14L1 SELE SELL SELP SERTAD2 SETD7 SFXN3 SH2D6 SH3KBP1 SIGLEC1 SIGLEC10 SIGLEC14 SIGLEC5 SIGLEC6 SIGLEC7 SIGLEC8 SIGLEC9 SIK1 SIRPA SIRPG SIT1 SKAP1 SLA SLAMF9 SLC15A3 SLC18A2 SLC25A37 SLC35B3 SLC6A4 SLC7A7 SMAD4 SMCO4 SNURF SORL1 SOX5 SP100 SPCS3 SPIB SPP1 SRA1 ST3GAL6 ST8SIA4 STAB1 STAC STAP1 STAT5A STAT5B STEAP4 STX4 SYNM TACSTD2 TAGAP TAL1 TBX21 TCL1A TEX264 TFEC THBD THUMPD2 TIGIT TIMM13 TIPIN TLR8 TLR9 TMBIM6 TMED2 TMPRSS3 TNFAIP2 TNFRSF10C TNFRSF11A TNFRSF17 TNFRSF1A TNFRSF6B TNFSF14 TNIP2 TOGARAM2 TOX4 TPK1 TRADD TRAF1 TRAF3IP2 TRAT1 TREM1 TREM2 TREML1 TREML4 TRIB2 TSLP TXNIP TYRO3 UBA52 UBASH3A UBD ULBP1 UPK3A UPP1 UQCRB USP9Y VCAM1 VIM VNN1 VNN2 WIPF1 WNT5B XPO6 XRCC6 YBX2 ZAP70 ZCCHC2 ZCRB1 ZEB2

Column: DataSheet_3.xlsx-Sheet1-Symbol
Caption: (Supplement Material 2) of 28 types of immune cells and the Immport database (https://www.immport.org/resources) (**Supplement Material 3**)  Click here for additional data file
Genes (1375): A2M ABCC4 ACKR1 ACKR2 ACKR3 ACKR4 ACO1 ACTA1 ACTG1 ACVR1B ACVR1C ACVR2A ACVR2B ACVRL1 ADA2 ADAR ADCYAP1R1 ADIPOQ ADIPOR1 ADIPOR2 ADM ADM2 ADRB1 ADRB2 ADRM1 AEN AGER AGRP AGT AGTR1 AGTR2 AHNAK AIMP1 AKT1 AKT2 AKT3 ALB AMBN AMELX AMH AMHR2 ANGPT1 ANGPT4 ANGPTL1 ANGPTL2 ANGPTL3 ANGPTL4 ANGPTL5 ANGPTL6 ANGPTL7 ANOS1 ANXA6 AP3B1 APLN APLNR APOBEC3A APOBEC3C APOBEC3F APOBEC3G APOBEC3H APOD APOH APOM AQP9 AR ARAF AREG ARG2 ARRB1 ARTN AVP AVPR1A AVPR1B AVPR2 AZGP1 AZU1 B2M BACH2 BCL10 BCL3 BDNF BECN1 BID BIRC5 BLNK BMP1 BMP10 BMP15 BMP2 BMP3 BMP4 BMP5 BMP6 BMP7 BMP8A BMP8B BMPR1A BMPR1B BMPR2 BPHL BPI BPIFA1 BPIFA2 BPIFA3 BPIFB1 BPIFB2 BPIFB3 BPIFB4 BPIFB6 BPIFC BRAF BRD8 BST2 BTC BTK C3 C3AR1 C5 C5AR1 C5AR2 C8G CACYBP CALCA CALCB CALCR CALCRL CALR CAMP CANX CARD11 CASP3 CAT CBL CBLB CBLC CCK CCL1 CCL11 CCL13 CCL14 CCL15 CCL16 CCL17 CCL18 CCL19 CCL2 CCL20 CCL21 CCL22 CCL23 CCL24 CCL25 CCL26 CCL27 CCL28 CCL3 CCL3L1 CCL3L3 CCL4 CCL4L1 CCL4L2 CCL5 CCL7 CCL8 CCN1 CCN2 CCN3 CCR1 CCR10 CCR3 CCR4 CCR5 CCR6 CCR7 CCR8 CCR9 CCRL2 CD14 CD19 CD1A CD1B CD1C CD1D CD1E CD209 CD22 CD244 CD247 CD28 CD320 CD3D CD3E CD3G CD4 CD40 CD40LG CD48 CD70 CD72 CD74 CD79A CD79B CD81 CD86 CD8A CD8B CDC42 CDH1 CDK4 CDNF CELA1 CER1 CETP CGA CGB1 CGB2 CGB3 CGB5 CGB7 CGB8 CHGA CHGB CHIT1 CHP1 CHP2 CHUK CIITA CKLF CLCF1 CLDN4 CLEC11A CLEC4M CMA1 CMKLR1 CMTM1 CMTM2 CMTM3 CMTM4 CMTM5 CMTM6 CMTM7 CMTM8 CNTF CNTFR COLEC10 COLEC12 CORT CR2 CRABP1 CRABP2 CREB1 CRH CRHR1 CRHR2 CRIM1 CRIPTO CRIPTO3 CRLF1 CRLF2 CRLF3 CRP CSF1 CSF1R CSF2 CSF2RA CSF2RB CSF3 CSF3R CSH1 CSH2 CSHL1 CSK CSPG5 CSRP1 CST4 CTF1 CTLA4 CTSB CTSE CTSG CTSL CTSS CX3CL1 CX3CR1 CXCL1 CXCL10 CXCL11 CXCL12 CXCL13 CXCL14 CXCL16 CXCL17 CXCL2 CXCL3 CXCL5 CXCL6 CXCL8 CXCL9 CXCR1 CXCR2 CXCR3 CXCR4 CXCR5 CXCR6 CYBB CYLD CYSLTR1 CYSLTR2 DAXX DCD DCK DDX17 DEFA1 DEFA1B DEFA3 DEFA4 DEFA5 DEFA6 DEFB1 DEFB103A DEFB103B DEFB104A DEFB104B DEFB105A DEFB105B DEFB106A DEFB106B DEFB107A DEFB107B DEFB108B DEFB110 DEFB112 DEFB113 DEFB114 DEFB115 DEFB116 DEFB118 DEFB119 DEFB121 DEFB123 DEFB124 DEFB125 DEFB126 DEFB127 DEFB128 DEFB129 DEFB130A DEFB130B DEFB131A DEFB131B DEFB132 DEFB134 DEFB135 DEFB136 DEFB4A DEFB4B DES DHX58 DKK1 DLL4 DMBT1 DUOX1 DUOX2 EBI3 ECD ECPAS EDN1 EDN2 EDN3 EDNRA EDNRB EED EGF EGFR EIF2AK2 ELANE ELAVL1 ELN ENDOU ENG EPGN EPO EPOR EPPIN ERAP1 ERAP2 EREG ESM1 ESR1 ESR2 ESRRA ESRRB ESRRG F2R F2RL1 FABP12 FABP2 FABP3 FABP4 FABP5 FABP6 FABP7 FABP9 FAM3B FAM3C FAM3D FAS FASLG FCER1G FCGR2B FCGR3A FCGR3B FCGRT FCN2 FGA FGF1 FGF10 FGF11 FGF12 FGF13 FGF14 FGF16 FGF17 FGF18 FGF19 FGF2 FGF20 FGF21 FGF22 FGF23 FGF3 FGF4 FGF5 FGF6 FGF7 FGF8 FGF9 FGFR1 FGFR2 FGFR3 FGFR4 FGFRL1 FGR FIGNL2 FLT1 FLT3 FLT3LG FLT4 FOS FPR1 FPR2 FSHB FSHR FURIN FYN GAL GALP GALR2 GALR3 GAST GBP2 GCG GCGR GDF1 GDF10 GDF11 GDF15 GDF2 GDF3 GDF5 GDF6 GDF7 GDF9 GDNF GFAP GH1 GH2 GHR GHRH GHRHR GHRL GHSR GIP GIPR GKN1 GLP1R GLP2R GMFB GMFG GNAI1 GNLY GNRH1 GNRH2 GNRHR GPER1 GPHA2 GPHB5 GPI GPR17 GPR32 GPR33 GRAP2 GRB2 GREM1 GREM2 GRK2 GRN GRP GSK3B GUCA2A GZMB HAMP HBEGF HCK HCST HDAC1 HDGF HDGFL3 HFE HGF HJV HLA-A HLA-B HLA-C HLA-DMA HLA-DMB HLA-DOA HLA-DOB HLA-DPA1 HLA-DPB1 HLA-DQA1 HLA-DQA2 HLA-DQB1 HLA-DRA HLA-DRB1 HLA-DRB3 HLA-DRB4 HLA-DRB5 HLA-E HLA-F HLA-G HMGB1 HMOX1 HNF4A HNF4G HRAS HRG HSP90AA1 HSP90AB1 HSPA1A HSPA1B HSPA1L HSPA2 HSPA4 HSPA5 HSPA6 HSPA8 HTN1 HTN3 HTR1A HTR3A HTR3B HTR3C HTR3D HTR3E IAPP ICAM1 ICAM2 ICOS IDO1 IFI30 IFIH1 IFITM1 IFNA1 IFNA10 IFNA13 IFNA14 IFNA16 IFNA17 IFNA2 IFNA21 IFNA4 IFNA5 IFNA6 IFNA7 IFNA8 IFNAR1 IFNAR2 IFNB1 IFNE IFNG IFNGR1 IFNGR2 IFNK IFNL1 IFNL2 IFNL3 IFNLR1 IFNW1 IGF1 IGF1R IGF2 IGF2R IGH IGK IGL IKBKB IKBKE IKBKG IL10 IL10RA IL10RB IL11 IL11RA IL12A IL12B IL12RB1 IL12RB2 IL13 IL13RA1 IL13RA2 IL15 IL15RA IL16 IL17A IL17B IL17C IL17D IL17F IL17RA IL17RB IL17RC IL17RD IL17RE IL18 IL18R1 IL18RAP IL19 IL1A IL1B IL1R1 IL1R2 IL1RAP IL1RN IL2 IL20 IL20RA IL20RB IL21 IL21R IL22 IL22RA1 IL22RA2 IL23A IL23R IL24 IL25 IL26 IL27 IL27RA IL2RA IL2RB IL2RG IL3 IL31 IL31RA IL32 IL33 IL33R IL34 IL36A IL36B IL36G IL36R IL36RN IL37 IL38 IL3RA IL4 IL4R IL5 IL5RA IL6 IL6R IL6ST IL7 IL7R IL9 IL9R ILK INHA INHBA INHBB INHBC INHBE INPP5D INS INS-IGF2 INSL3 INSL4 INSL5 INSL6 INSR IREB2 IRF1 IRF3 IRF5 IRF7 IRF9 ISG15 ISG20 ISG20L2 ITGAL ITGAV ITGB2 ITK JAG1 JAG2 JAK1 JAK2 JUN JUND KCNH2 KDR KIR2DL1 KIR2DL2 KIR2DL3 KIR2DL4 KIR2DL5A KIR2DS1 KIR2DS3 KIR2DS4 KIR2DS5 KIR3DL1 KIR3DL2 KIR3DL3 KITLG KL KLKB1 KLRC1 KLRC2 KLRC3 KLRC4 KLRD1 KLRK1 KNG1 KRAS LACRT LALBA LANCL1 LAT LBP LCK LCN1 LCN10 LCN12 LCN15 LCN2 LCN6 LCN8 LCN9 LCNL1 LCP2 LEAP2 LECT2 LEFTY1 LEFTY2 LEP LEPR LGMN LGR4 LGR5 LGR6 LHB LHCGR LIF LIFR LILRB3 LIMS1 LMBR1 LMBR1L LOC102723407 LOC102724971 LPA LRP1 LRSAM1 LTA LTB LTB4R LTB4R2 LTBP1 LTBP2 LTBP3 LTBP4 LTBR LTF LYN LYZ MALT1 MANF MAP2K1 MAP2K2 MAP3K14 MAP3K8 MAPK1 MAPK14 MAPK3 MAPK8 MAPT MARCO MASP1 MASP2 MAVS MBL2 MC1R MC2R MC3R MC4R MCHR1 MCHR2 MDK MET MIA MICA MICB MIF MLN MLNR MMP12 MMP9 MPL MPO MR1 MSR1 MSTN MTNR1A MTNR1B MUC4 MUC5AC MX1 MX2 MYDGF NAMPT NCK1 NCK2 NCOR2 NCR1 NCR2 NCR3 NDP NDRG1 NEDD4 NENF NEO1 NFAT5 NFATC1 NFATC2 NFATC3 NFATC4 NFKB1 NFKBIA NFKBIB NFKBIE NFKBIZ NFYA NFYB NFYC NGF NGFR NLRX1 NMB NMBR NOD1 NOD2 NODAL NOS1 NOS2 NOX1 NOX3 NOX4 NOX5 NPFF NPPA NPPB NPPC NPR1 NPR3 NPY NR0B1 NR0B2 NR1D1 NR1D2 NR1H2 NR1H3 NR1H4 NR1I2 NR1I3 NR2C1 NR2C2 NR2E1 NR2E3 NR2F1 NR2F2 NR2F6 NR3C1 NR3C2 NR4A1 NR4A2 NR4A3 NR5A1 NR5A2 NR6A1 NRAS NRG1 NRG2 NRG3 NRG4 NRP1 NRP2 NRTN NTF3 NTF4 NTS NUDT6 OAS1 OASL OBP2A OBP2B OGFR OGN OLR1 OPRD1 OPRK1 OPRL1 OPRM1 ORM1 ORM2 OSGIN1 OSM OSMR OSTN OXT OXTR PAEP PAK1 PAK2 PAK3 PAK4 PAK5 PAK6 PCSK1 PCSK2 PDCD1 PDF PDGFA PDGFB PDGFC PDGFD PDGFRA PDGFRB PDGFRL PDIA2 PDIA3 PDK1 PDYN PENK PF4 PF4V1 PGC PGF PGLYRP1 PGLYRP2 PGLYRP3 PGLYRP4 PGR PGRMC2 PI15 PI3 PIK3CA PIK3CB PIK3CD PIK3CG PIK3R1 PIK3R2 PIK3R3 PIK3R5 PLA2G2A PLAAT4 PLAU PLAUR PLCG1 PLCG2 PLSCR1 PLTP PLXNA1 PLXNA2 PLXNA3 PLXNA4 PLXNB1 PLXNB2 PLXNB3 PLXNC1 PLXND1 PMCH PML PMP2 PNOC POMC PPARA PPARD PPARG PPBP PPIA PPP3CA PPP3CB PPP3CC PPP3R1 PPP3R2 PPP4C PPY PRDX1 PRDX2 PRF1 PRKCA PRKCB PRKCG PRKCQ PRL PRLH PRLHR PRLR PROC PROCR PROK1 PROK2 PRTN3 PSMB8 PSMC1 PSMC2 PSMC3 PSMC4 PSMC5 PSMC6 PSMD1 PSMD10 PSMD11 PSMD13 PSMD14 PSMD2 PSMD3 PSMD4 PSMD5 PSMD6 PSMD7 PSMD8 PSME1 PSME2 PSME3 PSPN PTAFR PTGDR PTGDR2 PTGDS PTGER1 PTGER2 PTGER3 PTGER4 PTGFR PTGS2 PTH PTH1R PTH2 PTH2R PTHLH PTK2 PTK2B PTN PTPN11 PTPN6 PTPRC PTX3 PYY QRFP R3HDML RABEP1 RABEP2 RAC1 RAC2 RAC3 RAET1E RAET1G RAET1L RAF1 RARA RARB RARG RASGRP1 RASGRP3 RBP1 RBP2 RBP4 RBP5 RBP7 REG1A REG3G RELA RELB RETN RETNLB RFX5 RFXANK RFXAP RHOA RIGI RLN1 RLN2 RLN3 RNASE2 RNASE3 RNASE7 RNASEL ROBO1 ROBO2 ROBO3 RORA RORB RORC RSAD2 RXFP1 RXFP2 RXFP3 RXRA RXRB RXRG S100A1 S100A10 S100A11 S100A12 S100A13 S100A14 S100A16 S100A2 S100A3 S100A5 S100A6 S100A7 S100A7A S100A8 S100A9 S100B S100G S100P S100Z S1PR1 S1PR2 SAA1 SAA2 SBDS SCG2 SCGB3A1 SCT SCTR SDC1 SDC2 SDC3 SDC4 SECTM1 SEM1 SEMA3A SEMA3B SEMA3C SEMA3D SEMA3E SEMA3F SEMA3G SEMA4A SEMA4B SEMA4C SEMA4D SEMA4F SEMA4G SEMA5A SEMA5B SEMA6A SEMA6B SEMA6C SEMA6D SEMA7A SEMG1 SEMG2 SEPTIN7 SERPINA3 SERPIND1 SFTPA1 SFTPA2 SFTPD SH2D1A SH2D1B SH3BP2 SHC1 SHC2 SHC3 SHC4 SKIC2 SLC10A2 SLC11A1 SLC22A17 SLC29A3 SLC40A1 SLIT1 SLIT2 SLPI SLURP1 SOCS1 SOCS3 SOD1 SORT1 SOS1 SOS2 SP1 SPAG11A SPAG11B SPINK5 SPP1 SRC SST SSTR1 SSTR2 SSTR5 STAB2 STAT1 STAT3 STC1 STC2 STING1 SYK SYTL1 TAC1 TACR1 TAFA1 TAFA2 TAFA3 TAFA4 TAFA5 TANK TAP1 TAP2 TAPBP TAPBPL TBK1 TCF7L2 TCHHL1 TEC TEK TFR2 TFRC TG TGFA TGFB1 TGFB2 TGFB3 TGFBR1 TGFBR2 TGFBR3 THBS1 THPO THRA THRB TIE1 TINAGL1 TK2 TKFC TLR1 TLR2 TLR3 TLR4 TLR7 TLR8 TMPRSS6 TMSB10 TMSB15A TMSB15B TMSB4X TMSB4Y TNC TNF TNFAIP3 TNFRSF10A TNFRSF10B TNFRSF10C TNFRSF10D TNFRSF11A TNFRSF11B TNFRSF12A TNFRSF13B TNFRSF13C TNFRSF14 TNFRSF17 TNFRSF18 TNFRSF19 TNFRSF1A TNFRSF1B TNFRSF21 TNFRSF25 TNFRSF4 TNFRSF6B TNFRSF8 TNFRSF9 TNFSF10 TNFSF11 TNFSF12 TNFSF13 TNFSF13B TNFSF14 TNFSF15 TNFSF18 TNFSF4 TNFSF8 TNFSF9 TOR2A TPM2 TPT1 TRAF3 TRH TRHR TRIM22 TRIM27 TRIM5 TRPC4AP TSHB TSHR TSLP TUBB3 TXK TXLNA TYK2 TYMP TYROBP UBR1 UBXN1 UCN UCN2 UCN3 ULBP1 ULBP2 ULBP3 UMODL1 UNC93B1 UTS2 UTS2B VAV1 VAV2 VAV3 VCAM1 VDR VEGFA VEGFB VEGFC VEGFD VGF VIM VIP VIPR1 VIPR2 VTN WFDC2 WFIKKN1 WNT5A XCL1 XCL2 XCR1 ZAP70 ZC3HAV1 ZC3HAV1L ZYX

Column: DataSheet_5.xlsx-Sheet1-gene; fimmu-13-955848.nxml--Gene
Caption: Cox regression analysis, and 16 genes were found to have prognostic significance (P< 0.1, **Supplement Material 5**)  Click here for additional data file
Genes (20): ALKBH1 ALKBH5 ALYREF DNMT1 DNMT3B FTO HNRNPA2B1 HNRNPC LRPPRC METTL14 METTL3 NSUN2 RBM15B RRP8 TET2 TRMT6 VIRMA WTAP YBX1 YTHDF1
